Paper: PMC13609390
Gene lists read by software from the paper's tables and supplementary files (Rummagene). Names were converted to human gene symbols, whatever the organism studied; row order is not kept.

Column: v1.xml-Table_2-Gene
Genes (9): ANGPTL4, CHAC1, DKK1, FOSL1, GDF15, HSPA1B, HSPA6, MMP12, TNFSF15
